Paper: PMC4234423
Gene lists read by software from the paper's tables and supplementary files (Rummagene). Names were converted to human gene symbols, whatever the organism studied; row order is not kept.

Column: 1471-2164-15-184.nxml--Mutations
Caption: The NCI-60 cell lines analyzed in this study contain in total 2**5**  Mutation validationAPCBRCA2MLH1MSH6NF2NOTCH1PTENVHL
Genes (9): BRCA2, NF2, NOTCH1, VHL, MLH1, MSH6, APC, CDKN2A, PTEN

Column: 1471-2164-15-184.nxml--Name
Caption: The NCI-60 cell lines analyzed in this study contain in total 2**5**  Mutation validationAPCBRCA2MLH1MSH6NF2NOTCH1PTENVHL
Genes (16): TGFBR2, FLCN, MSH2, ATM, NF2, APC, VHL, PHOX2B, BRCA2, PTEN, PALB2, TGFBR1, MSH6, MLH1, BRCA1, NOTCH1

Column: 1471-2164-15-184.nxml--Ensembl_ID
Caption: The NCI-60 cell lines analyzed in this study contain in total 2**5**  Mutation validationAPCBRCA2MLH1MSH6NF2NOTCH1PTENVHL
Genes (15): ATM, MSH6, NOTCH1, PALB2, MSH2, MLH1, TGFBR2, TGFBR1, BRCA1, VHL, BRCA2, PTEN, NF2, PHOX2B, APC

Column: 1471-2164-15-184.nxml--Gene
Caption: The NCI-60 cell lines analyzed in this study contain in total 2**5**  Mutation validationAPCBRCA2MLH1MSH6NF2NOTCH1PTENVHL
Genes (8): NOTCH1, APC, NF2, MSH6, VHL, PTEN, MLH1, BRCA2
